Gene lists read by software from the paper's tables and supplementary files (Rummagene). Names were converted to human gene symbols, whatever the organism studied; row order is not kept.

Genes (10): CD4 ITGAM SELPLG SLC7A7 TMEM176A ITGB2 CYTH4 TMEM176B LAIR1 HCK
Column: DataSheet_1.docx-2-Positively_correlated_genes
Caption: the following primary antibody/conjugated opal pairs: PNAd/Opal690, CD4/Opal570, AID/Opal520, CD21/OpaL480, Ki67/Opal620 and CD20/Opal780 ( **Supplementary Table S1**)  Click here for additional data file

Genes (10): EXOSC2 TEX10 MSANTD3 CCDC43 NOLC1 COA7 WDR12 WDR43 NUCLEOLIN PAICS
Column: DataSheet_1.docx-2-Negatively_correlated_genes

Genes (10): FCAMR IFNG FCRL2 MS4A1 FCRL1 IDO1 STAP1 BANK1 FCER2 FCRL4
Column: DataSheet_1.docx-4-Upregulated

Genes (10): KRT6B LCE3E KPLCE SPRR2E SPRR2G KRT16 KPRP ELSPBP1 SALL3 KRT9
Column: DataSheet_1.docx-4-Downregulated

Paper: PMC10332263
